Source: Rummagene, which extracts columns of genes from supplementary tables. Genes are given as human symbols even where the study used another organism, and not in the table's order.

Genes (102): ACTA1, ADAMTS18, ALDH3B1, ALPK2, ANKRD36C, ANO3, AP3D1, ATAD3C, BCL6, BICRA, C20orf96, CCDC74B, CELA1, CGREF1, CHPF2, CIMIP2B, COL4A2, COX7A1, CPNE6, CYP2W1, DNAJC5, DPY19L2, DTX2, ENTPD2, EPB41L2, EPPK1, FAM153A, FAM186A, FANK1, FHOD3, FRYL, FSCB, FUT5, GARIN6, GOLGA6L6, GP1BA, HCAR3, HERC2, HLA-B, HLA-DRB5, HNRNPL, KCNT1, KIAA0040, KIF5C, KMT2C, KMT5A, KRT6C, KRTAP4-5, LIMA1, LTBP2, MASP1, MMP1, MOV10L1, MPHOSPH10, MYO1F, MYO3A, NBPF10, NDST3, NECAB1, NOC4L, NPIPB5, OGFR, PARP2, PDXDC1, PIK3C2B, POLR2J, POM121C, POTED, POTEF, PPP1R12C, PRAM1, PRB1, PRB2, PSMG1, PYDC2, QRICH2, RFPL4AL1, RIBC2, RPS15, RPS24, RTTN, RUMY3, RUSC2, SPATA31C1, SPPL2B, SWAP70, TACC3, TEFM, TRPM3, TRPM5, TUBB8B, UMODL1, UNC45B, VAV2, WASHC1, XKR3, ZNF208, ZNF626, ZNF676, ZNF804B, ZNF839, ZNG1A
Column: 41598_2021_123_MOESM3_ESM.xlsx-Table_S1-Unnamed_4
Caption: difference of these SNPs between cases and controls. We then excluded all SNPs (Table **S9**)  Supplementary Tables

Genes (67): ACAN, AHNAK2, ANTXRL, ATXN3, BCLAF1, CDK11A, CRLF1, CYP2A7, DDX11, EHBP1L1, FCER2, FLG, FRG1, FRG2B, GBP4, GGT1, HLA-A, HLA-C, HLA-DPA1, HLA-DPB1, HLA-DQA1, HLA-DQB1, HLA-DRB1, HNRNPCL4, HRNR, HYDIN, IGFN1, IGSF3, KHDC1, KIR2DL1, KIR2DL3, KIR2DL4, KIR3DL1, KIR3DL2, KIR3DL3, KRTAP10-7, KRTAP5-5, LIAT1, LRRC74B, MAML3, MICA, MUC12, MUC4, MUC6, OR2T12, OR2T34, OR2T4, PAK6, PCDHA4, PI4KA, PKD1L2, PRB4, PRR21, RPTN, SARM1, SIRPA, SNTG2, SNX8, SULT1A1, TEKT4, TIPARP, TNFRSF10C, TXNDC2, VMA22, WRN, ZNF717, ZNF814
Column: 41598_2021_123_MOESM3_ESM.xlsx-Table_S2-Unnamed_5
Caption: difference of these SNPs between cases and controls. We then excluded all SNPs (Table **S9**)  Supplementary Tables

Genes (66): ACAN, AHNAK2, ANTXRL, ATXN3, BCLAF1, CDK11A, CRLF1, CYP2A7, DDX11, EHBP1L1, FCER2, FLG, FRG1, FRG2B, GBP4, GGT1, HLA-A, HLA-C, HLA-DPA1, HLA-DPB1, HLA-DQA1, HLA-DQB1, HLA-DRB1, HNRNPCL4, HRNR, HYDIN, IGFN1, IGSF3, KHDC1, KIR2DL1, KIR2DL3, KIR2DL4, KIR3DL1, KIR3DL2, KIR3DL3, KRTAP10-7, KRTAP5-5, LIAT1, LRRC74B, MAML3, MICA, MUC12, MUC4, MUC6, OR2T12, OR2T34, OR2T4, PAK6, PCDHA4, PI4KA, PKD1L2, PRB4, PRR21, RPTN, SARM1, SIRPA, SNTG2, SNX8, SULT1A1, TEKT4, TIPARP, TXNDC2, VMA22, WRN, ZNF717, ZNF814
Column: 41598_2021_123_MOESM3_ESM.xlsx-Table_S3-Unnamed_2
Caption: difference of these SNPs between cases and controls. We then excluded all SNPs (Table **S9**)  Supplementary Tables

Genes (98): ACTA1, ADAMTS18, ALDH3B1, ALPK2, ANKRD36C, ANO3, AP3D1, ATAD3C, BCL6, BICRA, C20orf96, CCDC74B, CELA1, CGREF1, CHPF2, CIMIP2B, COL4A2, COX7A1, CPNE6, CYP2W1, DNAJC5, DPY19L2, DTX2, ENTPD2, EPB41L2, FAM153A, FHOD3, FRYL, FSCB, GARIN6, GOLGA6L6, GP1BA, HCAR3, HERC2, HLA-B, HLA-DRB5, HNRNPL, KCNT1, KIAA0040, KIF5C, KMT2C, KMT5A, KRT6C, KRTAP4-5, LIMA1, LTBP2, MASP1, MMP1, MOV10L1, MPHOSPH10, MYO1F, MYO3A, NBPF10, NDST3, NECAB1, NOC4L, NPIPB5, OGFR, PARP2, PDXDC1, PIK3C2B, POLR2J, POM121C, POTED, POTEF, PPP1R12C, PRAM1, PRB1, PRB2, PSMG1, PYDC2, QRICH2, RFPL4AL1, RIBC2, RPS15, RPS24, RTTN, RUMY3, RUSC2, SPATA31C1, SPPL2B, SWAP70, TACC3, TEFM, TNFRSF10C, TRPM3, TRPM5, TUBB8B, UMODL1, UNC45B, VAV2, WASHC1, XKR3, ZNF208, ZNF626, ZNF676, ZNF804B, ZNG1A
Column: 41598_2021_123_MOESM3_ESM.xlsx-Table_S3-Unnamed_7
Caption: difference of these SNPs between cases and controls. We then excluded all SNPs (Table **S9**)  Supplementary Tables

Genes (19): AHNAK2, ANTXRL, ATXN3, FCER2, FLG, GGT1, IGFN1, LIAT1, MAML3, MICA, PAK6, PCDHA4, PI4KA, PKD1L2, SNTG2, SNX8, SULT1A1, TXNDC2, WRN
Column: 41598_2021_123_MOESM3_ESM.xlsx-Table_S4-Unnamed_1
Caption: difference of these SNPs between cases and controls. We then excluded all SNPs (Table **S9**)  Supplementary Tables

Genes (21): AHNAK2, ANTXRL, ATXN3, BUB1B-PAK6, FCER2, FGFR1, FLG, GGT1, IGFN1, LIAT1, MAML3, MICA, PAK6, PCDHA4, PI4KA, PKD1L2, SNTG2, SNX8, SULT1A1, TXNDC2, WRN
Column: 41598_2021_123_MOESM3_ESM.xlsx-Table_S4-Unnamed_2
Caption: difference of these SNPs between cases and controls. We then excluded all SNPs (Table **S9**)  Supplementary Tables

Genes (15): AHNAK2, ANTXRL, ATXN3, FCER2, FGFR1, FLG, IGFN1, MAML3, PCDHA4, PI4KA, PKD1L2, SNX8, SULT1A1, TXNDC2, WRN
Column: 41598_2021_123_MOESM3_ESM.xlsx-Table_S4-Unnamed_7
Caption: difference of these SNPs between cases and controls. We then excluded all SNPs (Table **S9**)  Supplementary Tables

Genes (5): EPPK1, FAM186A, FANK1, FUT5, ZNF839
Column: 41598_2021_123_MOESM3_ESM.xlsx-Table_S9-Unnamed_21
Caption: difference of these SNPs between cases and controls. We then excluded all SNPs (Table **S9**)  Supplementary Tables

Paper: PMC8548332
